Paper: PMC6352710 (part 2 of 14)
Source: Rummagene, which extracts columns of genes from supplementary tables. Genes are given as human symbols even where the study used another organism, and not in the table's order.

Column: mmc8.xlsx-Data_S7_Curated_geneset_list-Unnamed_5
Genes (724): HIF1A, EREG, GP1BB, ABAT, HADHA, AMY1C, RCC1, KDR, SLCO1B1, GNB3, SUCLA2, PTK2B, NADK2, CNPY3, STAM2, PTPN11, CDC26, BLNK, NFATC4, A2M, NCOR1, OGA, LILRB1, CCT4, CTSL, NR0B1, LCK, DUSP7, APOA1, ENO2, YAP1, DLD, PATL1, ALAS2, PPM1A, CYBB, CCL3L1, GH1, HNRNPA1L2, IQSEC3, FGF5, EXOSC7, GNA11, CDKN2A, HLA-DQA1, CXCR6, GAB1, DAPK3, PSME4, ALDH3A2, PRKCA, CSTF1, SF3B2, KLRD1, IDI2, ABCC4, SDHB, ANAPC2, WEE1, SLC25A19, CSK, ADCY8, PIK3C2A, HNRNPR, LPCAT4, NUP50, ATM, FN1, CCN2, FANCE, MAPK14, IL12B, PRKAA2, GRB2, INHA, LY96, MAVS, CTSG, POLR1A, ANXA1, TRB, VPS37C, ATP9A, GNB2, UGT1A7, FGF3, KCNK2, GTF2A1, ADCY1, KAT2A, ACP6, MGAT4B, SMUG1, ADSS2, TFG, NLRP3, PPP3R2, NRP2, COL3A1, CAMK2A, ENO1, SLC5A7, GSN, ELOVL5, IL4, H2BC1, CYTH1, ACTR1A, SORBS1, GPD1L, CRAT, PSMA8, MAD2L2, SNCAIP, GDF7, PTGER1, GABRA6, SOD3, KCNQ3, PHKA1, TYMP, POLR2E, CHST14, AKT2, IFITM2, LDHA, DPP4, FAS, AFDN, PRKACG, UGT2B11, PCNA, SNAP25, SRP9, GFPT1, DDB1, CDK2, TRPC7, SLC7A8, B3GNT2, ITGAL, EIF4G1, CD86, GSTT2, NBN, MASP1, ALG3, BGN, IL7, HLA-DOB, OR52W1, UPB1, PMM2, KPNB1, COL1A1, AKT1, POLA2, SMAD2, CALM1, SLC44A1, MAN2B1, GNB5, GRIK2, PSMD14, DUSP4, GBP6, B4GALT1, MCM6, AOX1, CA1, STARD4, MBOAT1, CTNNB1, IFITM3, EGFR, GTF2F1, ACADL, KNG1, F13A1, CSF2RA, DEFB104A, KRT18, GCHFR, AMY2B, GPC4, CAMK2D, UBE2C, HLA-DQA2, ITGA1, FGG, TAB1, FYB1, PDIA3, ABCC12, GOT1, F10, CDS1, EPO, GNAI3, NCAN, STARD6, F9, SAE1, MUC17, VPS37A, SLC30A7, CDH4, FGF4, HHEX, FGF1, OGG1, ERCC2, AKR1C4, COXFA4, GRIN1, MIB2, KCNMB2, ALAD, IL9R, CLDN3, GALNT6, IGFALS, POLE3, DEGS2, GOSR2, E2F2, BIRC5, FOXO1, ENPP3, SLC26A1, MVK, EIF2S1, DCP1B, RAP1B, PIGA, CRP, SLC16A10, GUK1, SLC18A2, SLCO4A1, CUL1, EIF4A1, CD3D, PSMA1, HMGB2, HGF, DCN, PRKACB, ADCY3, GABRA3, PDE10A, DGKK, IRAK3, CHUK, CA2, PRKAR2A, PPCDC, E2F4, LFNG, EIF2S2, PGK1, SHC2, ACSL6, STX2, POLD3, FGF6, STX12, PDPK1, CMPK2, RAMP3, ADH4, SULT1A3, CR1, DYNC1LI2, ACAA1, F2, GLB1, IRAK1, CTSS, JAG2, DUSP3, THBS1, PANX1, KIFAP3, HAS1, SLC11A1, SMAD5, UNC5B, ARSG, PDHA1, PLA2G4D, TAB3, STAT1, REN, HYOU1, SLC39A1, H4C16, TNF, CDK5, SLC46A1, PDHB, CP, POLR3C, SLC27A2, MTOR, MYBPC2, SLC2A13, ALG14, NRG4, LARS2, PHOSPHO1, CHST1, ATP10B, CXCL13, NUP42, CREB3L1, AP2A2, XDH, IL2RG, DDB2, ACTA1, XIAP, SULT1B1, ADPGK, LZTS1, FGF10, GRHPR, GCG, PIGN, KLB, NLGN3, RPL3L, UPP1, CASP7, EPRS1, EIF2S3, TUBB4B, MAP3K1, PPP2CB, DLL1, COX5B, NGF, RAPGEF4, PECAM1, SLC25A13, COL4A4, PPARGC1A, FRS2, ORC2, MYD88, CENPC, B3GALT6, ALB, FASN, MAP3K7, GADD45B, RGS19, FKTN, PRDM4, LPCAT1, SLC10A6, TREH, ITGB1, STAT2, ZBTB16, CD3E, GGT1, FYN, C6, MRE11, FBP2, HLA-DPA1, CRMP1, MAPT, F2R, POLD2, POLR2B, FADD, STAG1, APC, CYLD, C5, CDC25C, APP, CA12, ENPP1, RNF41, NOTCH2, SLC6A20, EDEM2, GRM2, CDK8, NEDD1, MAP4K2, INPP5J, GRIA3, IDH3G, CALM2, ABHD5, EEF2, AQP3, ACADSB, CHRNA4, TICAM2, MAP2K3, ATF4, COPZ1, CDO1, CLASP1, EXOSC6, SPCS1, HLA-DOA, AP2M1, PSMD12, MAP2K2, ATF2, HMGA1, IRAK2, CDKN1B, ADCY2, ABCA2, INS, CERT1, NDUFA5, AKAP13, UNC13B, CDK7, ARPC4, PRKCB, SLC45A2, AP1G1, GRIN2A, H1-2, CLU, LIG3, MAX, AHCY, FH, LTA, POLR2F, CYP4A11, RAB2A, SLC35D2, FGB, EARS2, OPN1MW, SUMF1, PARP1, ALDH1B1, CPS1, LSM11, B3GNT3, GNA15, NFKBIA, KRAS, NCBP1, PTGER4, MAPK1, BCL2, WASF2, CHRNG, MAOB, ELP1, CHEK2, SLC35B3, APAF1, DCP2, JUN, CDH5, NCBP2, LSM6, ACADS, AGO1, TNFRSF1A, DOCK1, NUP205, EP300, DTX3L, ORC6, CHRM3, CYP7B1, CLTC, GRIN2B, CD28, NRAS, IKBKG, GSK3A, ALDOA, MBL2, ENAH, FAU, E2F3, CREB1, PRKAR2B, ADAM10, ACSL1, SLC30A8, DMC1, CSPG5, TSC2, SLC27A5, AP1S1, ATP6V1G3, GALC, ELK1, CASP8, PDE4D, CSNK1D, SRRM1, RPL13A, ERBB2, PIP5K1C, CFH, EBP, DGKZ, SMAD3, GMPPA, GAD1, MYL12B, CHKA, PRIM1, TBK1, DHODH, ATR, DICER1, CCL27, IKBKB, AMPD3, NPPA, FOXO3, ADORA2B, CD58, SLC2A8, CDKN2B, XRCC1, GJD4, COG6, IPMK, GPAT2, ARF1, RNPS1, DOK1, AGER, PPP1CA, HEXB, POLM, NUP35, PPP3CC, CACNB2, CYP8B1, SHC1, EIF4B, ANPEP, AK2, GRB7, CPT1A, IL3, DNM2, PPP1R12B, POLA1, LPAR6, PTGER2, DCK, CCR2, HTR3C, MGAT4C, ERCC3, TAB2, CAMK1G, DHCR7, GNRH1, GABRA2, JAK1, MAN1A2, UGT2B28, PTK2, CLTA, SLC35B2, F5, B3GAT2, ARHGEF11, MT-ATP8, GLS, FBXO5, HLA-DPB1, CYP3A4, RAMP2, PLA2G10, CYP2R1, UBA6, GALK1, COL4A1, AP2S1, KCNK7, CREBBP, RAF1, IGF1, PREB, ADRA2A, PAK4, FUT9, ERCC1, SLC22A15, FTCD, IL13, STAT3, GTF2F2, C1S, GNB1, CS, XYLT1, DIS3, RASGRP1, DDOST, KCNH4, SEC23A, NPHS1, CDK9, RARA, ADCY5, PYCARD, ERBB3, CUX1, UQCR10, HIBCH, DVL2, ORC3, CLPS, MAPK8, FLT3, DSG3, ADCY9, CMA1, F11R, PEMT, RIGI, NDUFA11, XRCC6, PLCB1, KCNMB3, GH2, HAAO, PAIP1, H2BC26, PNP, IL7R, PRKAR1A, IFNA4, SLC35A1, ILK, SPHKAP, OXER1, POT1, FABP6, POLR3A, CSNK1A1, EIF1, IFNA5, DHFR, MAMLD1, FZD4, OR51L1, UGT1A6, LPAR4, CEP43, PFDN6, E2F1, IRF9, TXLNA, GAS1, SEPHS1, COL1A2, PAK1, ADCY6, DBH, STAG2, B4GALNT1, PPP1R15A, NGFR, ATP2A2, DNA2, BORCS8-MEF2B, WAS, GLUD1, VAV3, ARNT, NDST3, MPG, CST3, PSENEN, PGLS, IL18, DUSP6, GLS2, DSG1, GPC2, GALE, GGT7, TIMM23B, CYP3A7, IL12RB2, SPRY2, UBA2, HLA-C, MCM5, RELA, CDKN1A, PIGW, GSK3B, COL4A2, HSD3B2, GATA4, PPP2R2D, ADK, ALDH9A1, HTR1E, ATP6V0D2, UBE2K, ACER1, HMGB1, HRAS, TAF4, EPS15, EPHX1

Column: mmc8.xlsx-Data_S7_Curated_geneset_list-Unnamed_6
Genes (766): SLC22A2, FGD4, NGF, MYL9, PIK3R5, FGF1, UCK1, AGO1, PIGP, KPNA2, CALCRL, RND1, NNT, APEX1, KIF4A, ABCA1, MTAP, SMAD6, RAF1, RPL35, GGT1, WNT3A, PLXNA1, CSNK1D, EHMT2, AKR1C4, KERA, ITGAM, RAP1GAP2, NUP42, GLS2, CCT2, GNA15, PFKL, BIRC2, RAD17, SRGAP2, CCR1, GSTT1, SLC38A3, PRKACG, DNMT1, ALDH1B1, ADCY5, CA4, RBPJ, DPYD, CAT, SGPP2, PFDN6, IRAK1, RFK, NPPA, GDF1, KIT, LAMA1, PSEN1, PGM1, PLA2G3, GP1BA, IRAK3, CTSS, DDX6, GCGR, OR51A7, PHKA2, PLAT, TNFSF12, OR5AU1, PLIN1, PARD6A, SNAP29, LPGAT1, CD3G, FGF5, PRKACB, ELP1, E2F1, AQP4, CEMIP, LPIN1, SULT1A4, TXNIP, HIF1A, SLC18A3, HSD17B4, IRS1, PIAS3, GNAO1, SNRPB, SEC24B, RELA, GNB5, XYLT1, STX12, ATP5F1A, ABCA3, EIF3A, C3, ATP10B, AK5, PABPC1, NMUR1, SH2B2, NAMPT, MAPK1, CD80, VPS37D, TBK1, MYH3, L1CAM, TNF, C6, APC2, FPR1, CSTF2, HPRT1, FRAT2, CALM2, CRY1, SLC2A9, MAPK8, EXOSC7, ARHGEF12, PIR, CUX1, ERCC6, CTPS1, H4C16, PRKAB1, PARVA, PHLPP1, CSNK1A1, IRF3, ARSI, COX4I1, ABCD1, GAD1, GNB1, FGF6, UGT2B28, NOTCH2, COL1A1, PRKCB, MUTYH, ABAT, CHRNA5, LYN, ST3GAL6, B3GNT3, RPS27A, UQCR10, SF3B4, SPRY1, APP, CYP3A5, F13B, GGH, DGKA, SLC16A8, DOK1, AASDH, JAK2, CLTA, SEC11A, ANAPC4, FN1, COL1A2, CSTF1, LZTS1, SGMS2, FARSA, ESR1, SMAD2, EIF4B, NFYA, CA7, DBF4, PCK1, ADCY3, PDHA2, SLC43A2, COPG1, CXCL1, ERCC1, F2RL2, PEDS1-UBE2V1, GAPDH, ST3GAL2, DKC1, FGF4, SLC39A5, CDH6, MGAT1, ATP2A3, AOC2, CCT7, GGCX, GSTO2, ORC4, CDKN2A, NGFR, NUP205, JAML, GSK3B, CCL3L1, SMAD4, FANCB, NCOA6, CYP11A1, UGGT2, IL3, BRCA1, GNS, FYB1, ALDH2, YBX3, PLCB1, MAOA, COX6A1, PPP2CA, COL4A1, HUWE1, DIAPH1, DDC, ADCY1, EDEM3, ACSL6, HLA-DQA1, NCOA4, WAS, VARS2, ADH1A, CDK2, NOG, ATF2, AKT2, FEN1, SEMA3A, FCGR1A, CSF2RB, INHBA, UNC5B, AARS1, PLA2G4A, CD2, NUP85, CSNK2A1, B3GAT2, PAK2, SMAD3, IFNA5, CD3E, HEXA, H2AC8, PPP1R12B, HRAS, VCAN, GABRA3, PRKAR2A, LDHB, IFIH1, FGF2, PLCD1, GCK, DIS3, PDHA1, ACADSB, CDC25C, THEM4, UBE2L6, PPP2R1A, CDT1, HLA-DRB3, DIDO1, HGF, NME1, PIK3R6, RIMS1, STRAP, MAN1A2, HMG20B, DUSP4, STAM2, GRIN2C, B3GALT6, FGG, POLA1, ERBB2, CACNB3, GRIN2A, DGKE, ADSL, B3GNT5, ETF1, CD3D, E2F5, DEFB127, CYP1A1, PPP2R2A, PAPSS2, CYP7A1, POLR3H, IKBKB, JAK1, GABRA4, PPP3R2, ICAM1, YIF1A, GALC, F2R, TRIM25, EGR1, AGO3, CTSZ, ALG6, NT5E, GIP, ITGB3BP, MAPK11, HADHA, FZD1, ABCC11, NTRK1, MASP1, COL2A1, JUND, EXOSC2, MAPT, GNB3, RNPS1, IL2RG, INSR, MAPK3, PDCD5, UGT1A6, PIGC, PTPN11, PPP1CA, PRKAR2B, BST1, CRK, GRIN2B, PDHB, KCNK3, CLDN7, DOLK, MAPK14, EGLN1, HS3ST5, ITGB2, SLC41A1, RAB6A, GSTP1, ST8SIA6, SLC47A1, NR1H3, ORC1, EIF4A2, RARA, LPCAT3, TINF2, BBC3, HMGCS1, IGF1, JAG1, CMA1, SLC15A4, GNAI1, CDK4, ACAD8, SLC25A13, BID, DSP, GHR, DUSP7, GATA1, CAVIN1, HMGB1, GPD1L, EIF3K, VCL, DAB2, KCNH8, NCF2, ARG1, PSMD14, ADCY2, SLCO2B1, HAS2, CHSY3, NOTCH1, CA2, AKT1, POLA2, UGT1A8, CYP3A4, ARF3, APAF1, TAB2, POLR2E, SLC25A33, SLC35A5, IFNA2, P2RY1, CYP8B1, PDGFC, B4GALT1, HLA-DOB, HMMR, HLA-DQA2, AP3S1, SLC38A2, STAG3, SLCO1B3, ITGAL, RXRA, RB1, GRM3, HLA-F, ATP6V0A2, APOA1, ADD1, MCM6, GSS, APC, CYP2J2, DLST, GJA1, PSMA2, MDH2, STRADB, IL6R, ACER1, SYCP2, CXCR6, PLA2G6, PDK1, GPC5, DFFA, DDB2, SNAPC5, MAN1B1, SLC5A11, FGA, CD8A, SH3KBP1, FOXO1, EXOC8, BTRC, AGO2, MAP2K4, PRPS2, DSG2, GRIK3, GRB10, ORC3, MPI, LIG1, AGXT2, APH1A, PPT1, GTF2A2, CFI, ARFGAP1, KRAS, TUBA3D, MAPK13, INS, TIRAP, CDKN1A, BAX, GPC6, CHAD, POLE, NBN, SEC61G, PPP3R1, PPARG, ARHGEF6, JAG2, ABCC4, DHCR24, PIGS, F10, CD55, IFNB1, CD79A, IGFBP1, HLA-DPB1, SAE1, H1-3, CDK7, FGFR1OP2, STAT4, CDK5, SRRM1, PIK3C3, EIF2S1, GALNT5, ADH6, ACTA1, CDH4, CDK1, TAF7L, HLA-DRB1, KLRC1, NR2F6, ELANE, PRIM2, CYP4A11, DUSP6, CD33, ORC6, MEF2A, TRAF2, NUP35, TRPC3, DCTN2, GART, CYLD, GPR17, FAU, HARS2, OPN1LW, SLC12A7, ADCY6, AASDHPPT, GTF2F1, ITGA1, FGB, GRK3, CDKN1B, CTLA4, ELOVL6, RAMP1, SLCO3A1, ABCA7, MFNG, STAT3, PSMA1, GNAQ, XPO1, ENO2, POLD3, MTOR, PSME4, PIK3CA, EXOSC4, COL5A2, FOXO3, GBA1, USP18, E2F4, ERCC3, HMGA1, CDK8, GH2, SHC1, FZD6, INHBB, GPT, E2F3, ADORA3, PLA2G2A, CSF1, IL1B, GLUL, RAPGEF3, POLR2C, RPL36, DDOST, PSMD13, EP300, KAT2B, NCBP1, TLR9, AMY2A, CYP51A1, PPP3CC, DAPK2, GALNT6, HSP90AA1, CCR9, NPY, MUC15, WWP1, SNAI2, EIF4E, DCC, ERCC2, CHUK, AGER, PLA2G2E, ANAPC10, COXFA4, SF3B2, EGFR, CS, GTF2F2, NDC80, TAB3, STUB1, TAB1, MDM2, PFKM, CHKB, PNMT, RALBP1, GRB2, MAFA, CLTC, ADCY8, KCNH3, UGT2A1, NT5C, HES1, FECH, ATP6V1C2, NFATC4, NCOA2, IFNA4, SDHC, TIMM17A, ELK1, ALDH1L1, AP2A1, SLC6A15, RCC1, ZFYVE9, CLTB, COL4A6, CD28, MACROH2A1, EPAS1, CYBA, POLE4, LPCAT4, GGT5, CALM1, NUDC, STAT2, ALDH3A2, SLC22A11, SFRP2, RFC1, HBEGF, GNRH2, RPS6KA6, HADHB, CYP2A13, PRKCA, CASP7, GLB1, DPYSL2, KLRC2, RPL31, CDIPT, AKAP13, TXK, STX1A, HSP90AB1, ENO3, GFUS, PTGER3, SRP14, TUBGCP3, AP2S1, APOA2, BORCS8-MEF2B, MAP3K1, NELFB, GUSB, AKAP9, HSD17B12, POLD1, ANAPC2, VAMP2, EIF2AK2, PAPOLA, TUBG2, CHRM5, RAPGEF1, GNG3, RIPK1, POLR2F, MYL6B, GRIA4, MAP2K2, F7, POLR1C, CTNNA1, ETHE1, MPG, CREB1, GALE, ARPC5, EIF2S3, CREBBP, PEMT, PPIA, ITGB1, HCST, NUP50, NEIL2, PYCARD, HSD17B3, B3GAT3, KCNMB4, CFL1, CYP46A1, MGAT4B, SLC27A2, MAN1C1, ABLIM1, STAT1, EXOC5, CGA, MAP2K1, IRAK4, ACSL1, H3C14, FGF8, CHST13, COL4A3, MAP3K8, TFDP1, RAD52, HTR1F, HLA-A, SLC6A19, ALB, TUBB4A, DGUOK, STIM1, ALDOB, SLC35A2, TRA, EIF4A1, INPPL1, GAD2, LGALS3, STARD6, PLA2G4F, RALA, PSMA8, NOTCH3, MED16, FYN, OAZ1, GRB14, ENPP1, UBE2G2, NUP210, WWC1, IL12RB2, PDPK1, DDX20, IDO1, CKS1B, ACACB, CLP1, ATP11B, AP2B1, PATL1, NRAS

Column: mmc8.xlsx-Data_S7_Curated_geneset_list-Unnamed_7
Genes (792): ATP2B2, MYH6, EIF4A1, SLC7A11, SUFU, HPD, EP300, CRY2, ECT2, CALCRL, KIF26A, STAG1, ATF2, HAS3, RGR, LHB, GZMB, ARHGAP5, SLC7A9, BMAL1, A2M, CTSA, ZIC2, ACSL5, CLTC, PTGER4, NT5E, HSP90AB1, ADSS2, MAP2K1, KRAS, GP1BB, CYP1A2, GRB2, TNF, POLA2, MAN1B1, LCT, IL2, ALDOC, C3, OAZ2, STX7, FGD4, TPH1, SNAI2, MTM1, H2BC1, NHEJ1, ACADM, ADCY3, HSPA1A, PAK4, SUPT16H, POLD2, PPARD, SULT1E1, POLR3H, PPP3R1, SMAD7, PPIA, TAS2R42, APAF1, MCM7, LILRB5, PTEN, DDX5, LEF1, PRPF19, COL6A1, LIMS1, IRAK1, JAK2, LAT, EIF4B, TCIRG1, NTHL1, TRIM25, UBE2G1, PGM2, TNFSF13, MAPK8, TLR3, CHI3L2, PRKACG, TINF2, APC, E2F2, H1-4, NRAS, ITGAL, WEE1, BHLHE41, GPC3, PPARGC1A, NRCAM, NUP50, MTOR, AP2A2, ABAT, IMPDH1, TYK2, F2R, AKT1, PRKAA1, ANAPC5, RAMP3, ERCC1, ALDH2, HLA-DQA1, RFXAP, PECAM1, TAB2, BCAR1, SFRP1, CCT8, PLA2G3, CHRNA7, IL3, DTX1, CPOX, IFNA1, MUTYH, NEU4, UCK2, HLA-G, NUP188, MCM5, UCK1, GSTZ1, EXOSC8, ACO2, DIO1, EIF4A2, PRKCA, FGF1, SLC22A1, CDK4, ERO1A, NGFR, ACACA, NFKB1, GBGT1, GMPS, PRKACA, IGF1R, PRKCSH, FGA, EIF1AX, PPP1CA, B3GNT2, GATA4, WASF1, DEFB129, STAT4, SHC1, RANBP9, PSMD6, CASP3, PTCH2, VHL, POLR1D, DERL2, H3C14, FZD4, CDC26, NRG1, OCLN, NCOA6, GNRHR, CSNK2A2, SH2B2, HDAC3, ARHGEF4, GADD45B, CYP11A1, HLA-DRB3, SLC6A1, PDIA5, PANK3, H2AC8, SHC3, ACOT2, HGF, BTRC, INS, OR51S1, NCK1, INHBC, NNT, AQP5, BGN, ENO3, GUCY1A2, DTX2, CLDN19, BRF1, GJA3, STUB1, CALM1, PIK3R5, OCRL, MVK, CENPA, PKLR, H4C16, GTF2H1, CXCL1, GCG, ATP5F1B, RNPS1, UGT1A7, AP1B1, PSENEN, CYBB, SSH2, STX6, FAU, CHEK1, DGKB, ANAPC4, CAMK2B, NGF, MEF2A, DGKD, POLE2, CEBPB, SLC39A3, FGF10, PFKM, DROSHA, CREB1, CDK6, MRC1, DSG3, MSH2, MAFK, UNC5B, NUP210, RASGRP2, COL1A2, GRK3, KCNG2, ST3GAL6, ST8SIA6, FGF6, HUS1, FOXO3, TICAM2, FURIN, NR5A2, KCNMB1, PCNA, CDK5, ORC1, XPO1, VCAM1, EPHA4, VCAN, PLXNA2, PSMA8, ERCC4, WWTR1, CCL3, RARB, AGO4, STXBP1, GABRA5, HAO1, FN1, CDK1, NUDT21, HUWE1, GNAT1, SLC2A1, ERH, DPYS, AKT2, PPP2R2B, ATP6V0A4, GNB5, EEF2K, SF3A1, GPAM, H2AC7, CYP27A1, FANCF, RELA, SEMA4D, SEPHS2, SNAP25, GSTT2, PPP3CB, SIRPG, KCNK4, ACSL3, NOTCH4, AKAP13, LARS1, CCR2, PPP3CC, CHST11, CLTA, GRIN2C, ARPC5, CCNA2, F9, MAPK3, CYP11B1, PRKAR1B, ACSM1, CD3G, GNAS, CENPI, DBF4, PPP3R2, IKBKB, MAD2L1, SLCO1B3, NUMA1, RAB1A, UGT2B28, FGF5, TRB, ARFGAP3, RAF1, FH, ST3GAL4, TAF1, DIS3, JAK3, TOMM40, IL4, CHMP2B, PFKP, SLC29A1, AGO2, SLC6A18, LCK, PSMA1, GSK3B, PRKX, NOS2, CA3, PDPK1, GNAI1, IRF7, AKR1B10, AKR1C4, PTPRC, ADCY8, FGF2, ANAPC1, HYAL3, YARS2, APOB, PAK6, PDIA3, ST6GALNAC5, COL4A4, TFDP1, PTGIR, DPYSL3, IGF2BP1, MAOA, FDFT1, AMACR, APEX1, TAP2, BIRC3, GCH1, AMPD1, ODC1, NOTCH1, XDH, EIF2S2, PSEN2, GPX1, EXOSC7, CRK, MGAT4A, PIK3CB, ORC2, FGG, RRH, RIPK2, LIG1, FXYD4, MGAT5, ALDH1B1, GPC4, PROS1, TSG101, RARA, PRKACB, ATP11B, KIF20A, CSK, ARCN1, DCTN6, HLA-B, CTNNB1, NUDT19, GABRA4, ESR1, MAP3K1, KLK2, AANAT, IL12A, MAPK13, ALG3, CDKN1B, MTHFS, HMGB1, APPL1, CD3D, ADCY1, KLB, POLR3A, AADAT, SUMF2, UGT2A1, FCN2, PLCB1, RPL4, GNG3, PITPNB, GNA11, CCL27, CSNK1G2, FFAR1, VAV3, NCBP2, ERBB4, CDKN1A, PHKB, PLA2G2D, SLC39A6, GRK2, RPS6KA6, CCL2, NFIB, MFSD8, DYNLL2, TNFRSF1B, CACNB4, DCTN2, HMBS, SF3B4, HYAL1, GGT1, ACTA1, MAPK14, NFYB, ATP11A, F8, CACNB3, NET1, CD80, TYR, GNG4, RND1, ABLIM3, HEXA, HLA-DQA2, RB1, SMAD2, SLC22A12, CDH7, TLR7, CYP8B1, IGFBP2, RAPSN, VAV1, ARHGEF6, MALT1, E2F3, FBXW11, H3Y2, FOXA2, HRAS, LIMK1, IL2RB, GLUD2, CYB5A, SDS, GRIA1, TRPC4, SLC44A3, DFFB, NOTCH3, CHSY1, IL6ST, PSME4, IFNA2, RPS27A, HIF1A, ARSH, ERCC8, PLA2G4A, INHBB, VEGFA, CYP2B6, ADCY2, HTR2A, P2RY10, EIF2S1, CKS1B, CD86, MAFA, IGF1, AMY2B, RAC1, ACAN, CASP8, IRAK2, PPP2CB, VAC14, FYN, PRKAR2B, CDKN2A, STAT3, OPLAH, ERCC3, GHR, GRIN1, PTPN11, NELFCD, AGPAT1, BTLA, DNM1, ABCA10, SNRPD3, FOSL1, HSD17B10, FUT8, GBA1, ABCD1, NOTCH2, KMO, PPA2, SLC12A2, POLR1A, PIGT, EIF4E, DCP2, PLAT, HADH, PELI2, FGF8, EPO, CLDN1, C1QA, FBXO5, PLA2G4F, DNA2, PSMA3, FADS1, LMOD1, ADCY9, PARP1, POLD4, ABCB1, METTL6, FGR, ADCY5, ZNF263, MBL2, GHRH, GNB1, DCPS, DES, CDK8, CETN2, UPP2, DARS1, HLA-DRB1, TRIM33, PACS1, TIRAP, GMDS, TEP1, NFATC4, PML, HSD17B4, PSMA2, CSTF2, COL3A1, PSIP1, FBP2, ADH1B, LCLAT1, COX6B1, THEM4, ATM, PARS2, P2RY2, SOCS1, CHUK, GRAP, TUBB4B, CDK2, CCT4, RDH8, SLC35B3, PCK1, PPP2R2D, PRKCI, LTB4R2, FBP1, ABL1, FRS3, XYLT2, PRKCZ, RCC1, PGM3, NCAN, PIGF, ICAM1, CFD, DVL1, PAK2, PLXNA1, B3GNT7, COL4A2, MYL12B, ACP3, ARG2, PPP2CA, ORC3, ST6GALNAC3, EDC4, ATF6, MARCKS, B3GAT2, GRM4, SIN3A, PRKAG2, CHRNB2, TAAR1, CFB, POLR3F, IFNA5, GCLC, GTF2F2, HNRNPD, ETNK2, FZD10, RHOA, ARPC1A, PRKAB2, GNAI2, EXOSC2, GOT1, EIF4G3, FASLG, RPL13A, PNPT1, ITGA2B, NOP56, CHADL, GALNT16, TGFB2, SLC25A6, BLNK, DUSP3, LIG4, F11, SLC35C1, CSTF3, NDUFA5, PRKAA2, GNGT1, BIRC5, GRIN2D, NBN, SLC43A2, PSMB11, IL5, RPA4, PI4K2B, IRF3, SDHA, TAB3, PDHA1, DUSP7, IL7, GNB2, VNN2, TRAM1, MAPK1, TNFRSF8, PLA2G1B, H2BC26, ADH7, RAPGEF1, LEP, PMM2, XRCC6, HSD3B1, CNPY3, EIF4G1, FGF7, ENPP6, MCM2, C5, KCNV2, SLC17A7, HEXB, KLRC2, PTPN1, NOS3, IFITM2, APOC2, GRIK4, SLC36A2, STAT1, SEC23A, IFNA6, ENTPD5, ORC5, NUP42, PRKCB, E2F5, CYP7A1, ITPR2, BPGM, TBCB, COX5B, ADCY7, BAAT, CREM, NUP35, DHCR7, SMAD3, BTC, CAPNS1, STAG2, SLC13A3, GRIN2B, CD3E, COL1A1, GTF2B, COL4A5, ERCC6, SLC35D2, RAD51D, ATP6V0D2, SEC61B, JMJD7-PLA2G4B, FUT9, PLEC, PSEN1, ARFIP2, TRPC3, EGFR, POLR2F, FGF9, EEF1A1, MAPK11, COX7C, ERCC2, PRF1, POLR2D, ELK1, APP, GTF2F1, PCBP2, POLR2I, STAG3, PDK2, FGF3, GAD1, BLVRA, GALNT5, DUSP6, ADCY6, CD46, HSPA8, CDIPT, BIK, MAP3K7, GMPPB, NDUFS7, SEC24B, ACADL, SLC2A3, PLCB3, TP53, GLRX, AP2A1, LDLRAP1

Column: mmc8.xlsx-Data_S7_Curated_geneset_list-Unnamed_8
Genes (829): METTL2B, PAX6, B4GALT1, PPP3R1, FPGS, NCBP2, COPA, EXOSC6, ACADSB, TPX2, RASGRP2, GRIN2C, ERCC5, GABARAPL1, IRF7, PSMD14, MAP3K1, SPCS1, PLK4, DTX4, DCN, TRIM28, UBE2C, NGF, POLR3C, FMOD, VCAN, PSMA8, TPI1, DPAGT1, DCTN2, FAM153A, GLS2, ERCC3, CTNNB1, SERPINE1, POLD3, CBL, EGR1, AMPD2, USP18, EIF3E, TACR3, GBA1, GABRA1, ECT2, GADD45B, CD247, KCNMB2, KCNG3, DCP1B, AP1G1, PDHA2, BHLHE40, ACTR2, LIG4, MAX, RPS27A, GSK3A, NT5C3A, MAP2K4, RELA, MAPK3, RFXAP, GNB3, ORC2, ITGAL, CAMK2G, MYD88, TRAF6, BCAR1, LILRB4, RAB3A, ALDH2, KITLG, IMPDH2, EIF4A2, PTF1A, MYH8, WEE1, VAV3, CYP2C19, JUND, CYP11B1, SELL, FUT7, ERCC2, FKBP9, H2BC1, CHRNB3, ALB, WIF1, DPYSL4, GLUD1, GRM6, UCK1, MCM3, ST8SIA3, TAB3, ITGAM, IL2RA, GABRA6, GRIN2A, ITGA1, HMGA1, NUP42, DUSP4, COMT, NUP188, NELFB, CLDN14, DGKH, AGO3, INHBC, ITGB3, ANAPC7, HIF1A, LEP, EHHADH, CREB1, HDAC1, GINS2, EIF4G1, GP9, SCP2, ST6GALNAC4, GNGT1, PLA2G1B, AP2B1, NFKB1, FGF4, NGEF, CD80, PSMA4, CDH8, FCGR1A, SLC22A1, MDM2, LARS2, CEPT1, ATF6, WNT9B, SMURF1, SLC39A2, ATP5MF, EXOSC2, CAMK2A, LSM5, ABCD2, MGAT4B, AGER, UGT1A6, SULT1A1, IFNA5, DNM2, TAS1R2, INSR, EEF2K, EEF1B2, HYAL1, ARHGAP35, PSMA2, IGFBP3, H2AC1, PROS1, SLC6A14, NOTCH4, SLCO4C1, NDC80, FCER1G, NPPA, ST3GAL1, GATA4, TGFB2, PAK2, PPP1R14A, HTR2B, CFH, SUPT16H, CHRNB2, BAD, CETN2, VAV1, PCSK1, MAPKAPK2, IL2, HLA-DRB3, PRKACG, RARB, IL21R, CA4, PHKG1, LIN9, NMUR1, FXYD2, CYP1B1, GP5, PLA2G5, E2F3, FTCD, DBP, CREBBP, KCNK9, CNOT10, OR51F2, CAMK2D, SLC25A42, LALBA, GNAO1, OPRK1, PIK3CA, LAMA1, ODC1, VPS4A, HARS1, CYP8B1, AKT1, POMC, MAN1C1, POLR2J, IL4R, FYN, VAMP2, EXOSC3, GJA4, HPSE, ABCA9, ACAT2, RIGI, PLA2G2A, MLX, SLC26A1, PI4K2A, PSME4, H2BC26, CSNK1A1, CTSZ, ETNK1, CLP1, TNFSF10, LIG3, NPAS2, COX6C, RHOA, MAPK1, CDKN2B, NFATC3, UGT1A5, C1QB, DHFR, CD3G, TRDMT1, TNFRSF1B, RFC3, GNB2, P2RY4, PARD3, GNG4, LYN, COL1A2, RRAS2, MAPK14, ACOX1, GNAI1, MCM2, APOA2, GRB2, DSP, GTF2E1, GSTO2, HLA-DQA2, CTNNA2, SEC61A1, ABCA6, AQP6, DNAJC3, PRKAR1B, EIF6, CCR3, ORC4, GHRHR, H1-5, CASP1, NUP35, SMAD3, STAB2, FBLIM1, COMP, POLD4, VEGFB, NTHL1, CASP10, MAPDA, RRM2B, IFNA7, IDH2, SEC23A, PTPN11, ADCY5, RHCG, FRS3, GNAI2, ARPC1A, ABCC5, BRCA1, SLC39A1, CYP11B2, ACTA1, FLAD1, ALAD, CYP27A1, CD79B, TRPC6, POLE3, SLC33A1, PRKAR2B, FN1, APAF1, NR3C1, RAPSN, HERC5, IFNA2, PRKACB, GNB1, PLA2G2D, WWTR1, INS, TLR8, GNB4, TAP2, DMD, MCM8, ATP6V1C2, TOP2B, MAP2K1, CEBPD, NNT, PLCG1, FRS2, RB1, CYSLTR1, CD207, DPM2, TP73, GBP1, B2M, APOC2, BORCS8-MEF2B, GABRA5, YOD1, GNG5, CSNK2B, LIG1, FGF6, CD28, PTGFR, ADRA2A, DEFA1, NT5C1A, HCK, ATP2C1, MT-CO1, HEXA, IL5RA, APOBEC3G, SERPIND1, CDC26, MTMR2, ACADM, PIK3C2A, GALNTL6, PPM1A, CYP3A4, TRIB3, GRIA2, ANAPC2, GNS, ALS2, APH1A, EIF4EBP1, NLGN1, LPCAT4, AP2A2, C6, PGM2, XRCC2, FUT8, RAMP2, IGF2BP3, KIF4B, CD2, CYP27B1, HERC1, NPHP4, CYP4F8, GUCY1A1, BCL2L1, ADCY1, KRAS, MYL2, AGPAT2, H2AC7, RUVBL2, PMM1, FGFR4, BRF1, ENPP1, CCNA1, SF3A1, LZTS1, MAP2K2, NMU, IKBKB, FGD2, ITPR3, SNAP25, PRIM1, APOC3, TAF9B, PHOSPHO1, KNG1, ADCY9, PTK2, PFKM, ARF1, SMAD4, MAPK13, DUT, GTF2H1, ALDOA, IL12A, E2F1, AGPAT1, KIF2C, SPHK2, C4B, ST3GAL2, NCAN, DOK1, SLC25A23, GCLC, PDE11A, FDPS, STX6, TNN, PSIP1, TNPO1, PPP2R3B, ADCY2, PMAIP1, GCLM, PPP1CB, H2AX, FGB, THRB, ADCY6, CYP7A1, SEC63, TUBB2B, EIF4E, RRH, GHR, ARRB1, U2AF2, APP, HGD, XIAP, MDH2, PTH2, MAPKAPK5, B3GAT1, CDK4, PPP3CC, SEC61B, GTF3C2, FGF8, ARFGEF2, PPARGC1A, DNM1, CHEK1, SPTBN5, GJB4, CSTF3, KCNMB3, PLCB4, ARHGEF6, BMAL1, HMGB1, CALM1, PLA2G4D, AP1B1, PELI3, ADSS2, CASP4, HLA-DRB1, FGFR3, TIMM44, DLG4, HSPA1B, FGF9, TUBG1, PSMA3, PLXNB3, HRAS, AP2A1, PRKAA2, SLC13A1, DHRS3, CD86, CYSLTR2, PFKFB4, TNRC6A, SLC45A4, C5, RPTOR, GSN, AOX1, RPL36, SLC25A17, IL22, MBOAT2, ADCY8, ERCC4, FES, MYL9, POLR1D, POLA1, COL4A3, SDHC, MGAT4A, TICAM1, HLA-DPA1, COX6A1, ABL2, IL17A, ADH1C, WARS1, MBTPS2, TUBB4A, B3GNT2, ALKBH2, COL4A2, RPL5, IFNA4, GNAS, INPP5J, SLC2A2, FGF2, ABCA7, FOXA3, SGPP2, ATP2B3, FECH, WASF1, PRKCI, HACL1, SNW1, LEF1, UBE2L6, TGFB1, LCT, CDK1, DUSP7, GAPDH, CKS1B, P4HB, HMOX1, SEC11A, PFKL, SLC2A4, ADCY7, PIGA, SELP, MMP2, SLC6A2, DNAJA3, GRM1, LHB, UXS1, F13A1, CYLD, CD2BP2, CENPC, MAN2A1, CRKL, CA2, HLA-C, TGOLN2, ORC6, CASC3, GNAT2, TNF, CTSG, CLTC, ACSL4, SLC51B, GZMB, SLC25A33, PELI1, FEN1, ESR2, CACNG1, ADRA1D, TUBGCP3, ADSL, MPG, PDHB, CDKN1B, PIK3R1, KCNV1, RAF1, GSR, GPC5, CYP2C18, ACADL, DNA2, NRG1, CARD11, AKT2, MAP3K20, MYO18A, CSF2RB, STX1A, CAP1, ADCY3, PRL, DVL1, ARSA, CASP3, EXOSC7, GRIN2D, EIF2S1, PIGH, RIPK2, IRAK2, BIRC3, PSMA1, EPRS1, MASP2, UGGT1, OR2M2, GRIA1, ATP5F1C, IRS1, FZD6, CHN1, EHD1, PML, HIF3A, KYAT3, NUP50, GALNT13, SLC32A1, MEF2A, GRIN1, AMACR, GTF2H2, PRKG2, NRAS, BLVRB, GCG, AOC2, ARHGEF9, EGF, KIF20A, PIK3R5, PPP2CA, TLR4, SKP2, SLC10A1, TIMM17B, NEU2, MAPK8, CCL5, SNRPE, F10, SLC44A3, NEK2, SHC1, IL15, NOTCH3, PRKCB, HEXB, F12, ALDH3A1, CCT2, RHO, CAB39, ARPC4, GTF2F2, CSK, GRIK5, POLR2E, SLC36A1, CHST14, ACTR1B, CHUK, EP300, CDC25A, TMED2, GOT2, BAX, ANAPC10, ELOVL2, MTFMT, UPP1, SLC22A3, HLA-DRB5, COL2A1, GPR17, UCHL5, TRPC5, MCM7, COL4A1, THEM4, COL5A3, MTA3, PAK5, CACNB3, CD3E, ADRB3, PMVK, CREB3L4, FBP1, SEC31A, CNTN1, PTGER3, RICTOR, DEFB1, HSP90AA1, ABL1, DGKG, NCOA3, FGF7, SNRNP27, STAT1, CDH15, ALDOB, GAD2, DSG1, RAD51, RXRA, PPP2CB, THBS4, FAS, GLIPR1, F9, MRE11, PLXNA2, PROC, IFNGR2, KLKB1, ALDH1A1, PPP2R1A, LIMK1, CMA1, CHRM3, HAAO, EIF2B4, GNA12, NRG4, ACLY, PTPN2, PLA2G3, ANAPC5, FZD7, HSPG2, E2F4, MAGI2, IL1A, GSTT1, PDK3, PSMA5, PPARA, PPCS, ATP6V1D, NUP62, RALA, POLR3K, INPP5K, SULT1A2, CFD, UPP2, ALG5, CHSY3, FBP2, HDAC3, CSPG4, GLB1, ELK1, KDELR3, PPIL2, OGG1, RFC4, CD8A, MEFV, SNRNP200, IGF1, MT-CYB, MKNK2, GCHFR, PPM1L, EREG, PGK1, CTPS1, VNN1, TNFSF13B, SH3GLB1, PKP1, CLNS1A, KCNG2, APIP, PIAS3, STAG2, SELE, CASP8, POLR2A, LMNA, HUS1, PDHA1, DOLPP1, PRKCA, DIO2, FANCG, PRKAG1, TRA, LNPEP, NTRK1, PLCB2

Column: mmc8.xlsx-Data_S7_Curated_geneset_list-Unnamed_9
Genes (814): GALNT13, DEFA3, GNG3, CYP39A1, IL12A, KLB, PLA2G3, PABPC1, GRIN2B, NR0B1, RELA, GTF2H1, XIAP, CACNB4, EIF2B5, GBP2, PGM3, SF3B3, PCNA, POLD1, ADCY7, CPD, AKR1D1, POLE3, CASP3, SLC44A5, ANAPC5, FGA, PSMA1, GFPT2, NPFFR2, MAP3K7, BUD23, SPDYA, GNG7, ERCC5, PPP1CC, GRIN2A, AGER, CDKN2A, CHST11, MBD3, NEFL, DLG1, CSTF1, NR1D1, WASF1, HDAC1, RAMP1, PPP2CB, TNFRSF1B, UPP2, ADAM12, HEXB, NUP50, CYB5R3, SLC22A2, ZBTB32, SGMS2, SRD5A1, GP9, ANAPC7, CSF2, ATP2A1, IDS, CAP1, SKIC2, RAD52, ARHGEF17, FUT2, CDKN2C, MBOAT7, KCNH5, SMURF1, RHOA, THOP1, KEAP1, FMN2, HSPA8, ADCY3, AP2A1, RAMP2, MAP2K1, ST6GALNAC2, TRAF6, GABRB1, SDF2, SLC16A1, KCNMB2, FBXO5, FFAR1, METTL6, HLA-DRB1, ELOVL2, DIDO1, LATS2, C6, SHC3, CCT8, TNFRSF13B, SCN3B, POLA2, PEX16, CD8A, CDK2, NXF1, PHKG2, DUSP3, LSM6, MAPK14, PYGM, GIP, PPA2, ADSL, CBX3, MAPK1, HLA-F, PPARGC1A, GPC1, OPN1SW, PIN1, FASN, ADH4, GSTP1, CTNNB1, LTF, TRADD, ARIH2, IRS1, G6PC1, MED8, CCR5, TNF, IKBKG, ATP5F1D, PRKAA1, DCN, GREM2, PAK1, FN1, PLXNC1, DGKH, GRM7, CFHR3, ADRB2, NFKBIA, AQP4, GRIA3, POLR2E, C1QC, PAPOLA, ITK, POLB, SULT1A1, COL4A3, DIO3, ITGB5, MEFV, BAX, IFNB1, BCAR1, FABP4, RYR2, CCL5, OR52R1, PIGQ, HSP90AA1, APAF1, MPG, SLK, SLC31A1, MEF2A, OR2M7, GNG5, SOCS1, FGD2, FARSA, GNAI3, JUNB, PLOD2, MTOR, YOD1, ACTR1B, TLR7, TAS1R1, GJA1, TLR3, TAB3, SLC25A17, CHN2, FZD8, ST8SIA4, RPS6KB1, DDB1, MEF2C, PROS1, CYP2U1, RPA1, SLC6A20, RAC1, CHUK, GTF2A1, FUT8, ITGA11, PRKACB, DAG1, MAT2B, ACTR2, DAB2, OGG1, NUP42, GTF2F1, JMJD7-PLA2G4B, NUP35, NDUFA1, MUC21, PDE3B, AGT, TREM2, FXYD2, TNFRSF9, TRB, ATP6V1H, FGF7, XRN2, HSD17B12, ADCY5, GNB2, PIK3CA, ABCA6, IFNA2, IDH3A, WNT9A, MCM4, MED1, POLR2F, MDH1, GABRA2, C4A, ALDH2, MCM3, GAPDHS, IL2RB, LYVE1, MAPK9, ARFGAP1, COXFA4, SDCCAG8, DDX20, ERCC4, MCM2, PSME4, CD38, ADAM17, CCR9, MAP3K5, PMM1, TLR9, AKR1C3, MNAT1, MAVS, AP2B1, COL3A1, ERCC6, HLA-DRB3, UGDH, SLC7A8, CRY1, ACTR3, SRPRB, PIK3C2G, PSMA7, NAGPA, ATM, SIRPA, KCNH4, AQP7, HDAC3, RACGAP1, ITGAL, ACAA1, CAT, PTGDR, CCT7, CAMK2G, PTGIR, PRKN, HSP90B1, PDE1A, CBL, ISL1, LEF1, AMPD3, RPS27A, ENO1, TDO2, KCNMB4, PSMA5, HMGCR, PRIM2, MDM2, TSC2, NOTCH4, IGFBP4, DNM1, H2AC7, PDK1, STX1A, EIF4B, ADCYAP1, CHST1, CR2, STAT4, UPB1, LUM, GLS2, PLA2G4E, MSH6, ATIC, ADCY8, APBB1IP, PRKCA, AP2M1, B3GNT3, CCNB1, VARS1, EXOSC3, MLXIPL, CYP1A2, SLC6A1, TYMP, SLC39A5, MBL2, VPS37A, CYP2A6, THBS2, EIF4A1, ITGA4, PTPN6, GNAS, HIBADH, P2RY6, LCK, ADRA2B, PSEN1, CDS1, PTS, CSGALNACT1, GTF2H5, RFC2, IARS1, GJA5, CYP8B1, EPYC, DNASE2, SLC25A10, H1-1, CYP17A1, IKBKB, GGT6, RPN2, SH2D1B, RAB4A, TICAM1, GTF3C2, POLR2B, CA5A, PPP2R1A, TAP1, UBA52, SMAD7, PRLR, RALB, PIK3R4, DAPK2, AGPAT2, H2AZ1, MGAT5, ENDOG, DTX2, RAN, PSMD4, RCHY1, ACADM, NCBP2, LHB, PRKCB, TGIF2, FGF5, JUP, IFNA4, GCK, IL1A, RFC5, IL6ST, CHRNB4, MKNK1, RGMB, PLA2G2D, FGD1, EEF1D, ATP6V0A4, DSCAML1, FGF20, PPP3CA, SPR, STAT6, FTH1, CLDN15, PRKAG3, PRKAG2, HMOX2, POLD4, PLK4, CSPG4, CTBP2, PFKM, SLC29A4, DIAPH1, HYAL4, NDUFS7, GNA13, CHEK1, SEMA4C, SI, FUT6, ABCA8, PLA2G2A, CACNG3, C1QB, NCAN, IL18, FRS2, SLC1A1, SLC39A4, GLCE, NTRK1, CHST5, HNRNPA3, PIK3R2, VEGFC, NLRP1, IL2RA, RAPGEF4, ALDH1B1, FEN1, GNGT1, EXOSC7, KYNU, ARSG, MTX2, CAP2, INHBA, MOGS, CD86, ATP11A, GSN, LMOD1, HLA-DPB1, HLA-DRB5, CCL2, ADAR, CYP2C8, AMT, NUP205, CYP11B2, WARS1, ADCY9, STAT3, TP53, GNA15, SNW1, PDPK1, COX7B, CCR4, SLC25A42, PLA2G12B, COL4A4, SLC16A8, SNRPF, ANAPC4, GHRL, SPTAN1, CDK7, TOB2, PIGG, CREBBP, SKP2, CARD16, MAPK3, STX3, HYAL3, IFNA8, ICAM1, FGF6, CYP2C18, RHOB, EXOSC8, POLR3D, SMS, PANK2, PLXNA3, LYN, SULT2B1, BAD, RAF1, ACTR1A, PRKAR1A, PPARA, FZD7, CRYL1, GNAQ, ORC4, VANGL1, HES1, ATF2, LHCGR, GRIN2D, PSIP1, SELP, CCL4, TUBA1A, ALDOB, ELK1, GNAZ, XDH, NUDT21, HEMK1, DHFR, COL2A1, GSTZ1, RAPGEF1, KRAS, AGA, SLC6A3, HTR2C, RNF135, CCL11, SYNE2, PRPF8, MUTYH, APP, PRKAR2B, PANK1, ESRRA, LIG4, SDHD, AMPD1, PRKACG, CREB1, EPHB1, LILRA1, STMN1, KITLG, STXBP1, CKS1B, NMU, SLC35B1, ST6GAL2, M6PR, POLR3K, CCL3, CDH9, KLHDC3, SERPINE1, TUBB4B, GABRA6, MPI, CSNK2A1, IFNGR2, MGAT4A, FRAT2, CASP9, RHEB, PGM1, FGF3, ESR1, PCYT2, CXCL13, IL6, SHC1, GNB1, GLA, SLC22A3, ERBB2, THRA, H2AC8, AP4B1, RPL32, NPAS2, CSF3, NUCLEOLIN, PAK2, LSM4, CAPNS1, PPP1CA, NCOA2, CPSF1, TKFC, CD247, GRSF1, PLA2G4A, PRKAB1, SMAD4, RICTOR, IL2RG, EP300, ADRA1B, CD2, PGM2, ST6GAL1, EIF4EBP1, POLR1D, P4HB, SYN1, HPRT1, GTF2H3, IGF1, ZWINT, C1QA, MIOX, GTF2A1L, HBEGF, CFB, SLC2A2, ARHGEF4, GALNT15, LSM11, VAC14, B3GAT1, RAD51, DCTN6, FGFR1, RFX5, RAD9A, FGG, IGF2BP2, UGT1A6, ACAT1, APOC3, PMM2, ELOVL5, BIRC3, TYR, THEM4, SLC26A9, TRPC6, E2F5, PPP3R2, B2M, AGO4, MGAT2, APOA2, DUSP6, GNB3, EIF4G1, WEE1, ARFGEF1, CPS1, DNMT3A, EXOSC1, AKT1, GPT, GLS, IFI6, CFL1, ITGAM, SLCO1C1, CENPA, ATP11C, CFI, SLC22A7, NEU1, AARS1, EIF4G3, MBOAT1, CDC45, VWF, CHRNB3, PSMA3, SH2D2A, NCSTN, CD33, MYL1, ITGA9, FGFR2, PARVA, PPP3R1, IVD, DCTN2, PIGC, PDK4, UROS, GCLM, ADCY1, ORC3, LPAR4, SMOX, PPP2R1B, ACIN1, HLA-A, COMT, B4GALT3, CALM1, FGF9, ZNF197, MMP1, NRAS, NUDC, JAK2, ANAPC11, EDEM3, UGT1A5, SKP1, GRB2, F10, KIF2C, ADCY6, BIRC2, P2RX1, COX6B1, APOE, DROSHA, ALDOA, H2AX, PLCB3, SLC2A1, ABCB11, AZIN1, ELAVL1, MT-CO2, ST3GAL5, ACAT2, DHCR24, KCNK10, ERCC3, GUCY1B1, PLA2G4B, IL4, JAK1, SLC10A2, AOC2, STAT1, NFKB2, APOA1, AMACR, PIK3C2A, NEU2, NCOA3, CAMK2B, TGFB2, GMPPB, SLC2A3, CD3E, ARSB, FAU, SPO11, NUP62, HNF4A, DCK, CSNK1G2, GTF2E2, PSMA4, ORC5, CD28, CDKN1B, AKT2, DEFB4A, PLA2G2E, EXOSC2, PLA2G4D, FGF8, MTMR7, CDKN1A, KIF5B, MAPK11, RB1, GTF2H2, GUK1, ABCA10, CD36, FCER1G, ADSS2, TNFSF10, NBN, GBP4, RRM2, FYN, ATG12, TUBGCP6, DSG2, P2RX7, CHMP2A, GRIA2, NUP43, PPP3CC, CHAT, PSMA2, ARNT, EGF, HEY1, CYP27A1, SEC61G, GP1BA, PALS1, NDST1, SLC9A1, DLL4, NID1, COL4A2, GATM, PFKL, CGA, GCG
